Gene lists read by software from the paper's tables and supplementary files (Rummagene). Names were converted to human gene symbols, whatever the organism studied; row order is not kept.

Genes (6): AKT1, CASP3, EGFR, IL6, TNF, TP53
Column: foods-14-03278.nxml-Table_2-Key_Proteins

Paper: PMC12469679
